Source: Rummagene, which extracts columns of genes from supplementary tables. Genes are given as human symbols even where the study used another organism, and not in the table's order.

Genes (10): DNMT3A, BCORL1, FLT3, CSF3R, CEBPA, CALR, BCOR, EZH2, BRAF, ASXL1
Column: 41375_2021_1192_MOESM1_ESM.doc-1-Gene
Caption: grade ≥3 extrahematologic toxicities were limited to oral mucositis, febrile neutropenia and sepsis (Table **S1**)  Supplemental materials

Genes (10): GATA2, GATA1, IDH1, JAK2, KIT, JAK3, KMT2A, HRAS, KRAS, IDH2
Column: 41375_2021_1192_MOESM1_ESM.doc-1-Gene_1
Caption: grade ≥3 extrahematologic toxicities were limited to oral mucositis, febrile neutropenia and sepsis (Table **S1**)  Supplemental materials

Genes (10): PTPN11, MPL, RUNX1, NPM1, NRAS, PHF6, PDGFRA, SETBP1, RAD21, PTEN
Column: 41375_2021_1192_MOESM1_ESM.doc-1-Gene_2
Caption: grade ≥3 extrahematologic toxicities were limited to oral mucositis, febrile neutropenia and sepsis (Table **S1**)  Supplemental materials

Genes (10): PPM1D, STAG2, U2AF1, SMC3, TP53, SMC1A, SRSF2, ZRSR2, SF3B1, TET2
Column: 41375_2021_1192_MOESM1_ESM.doc-1-Gene_3
Caption: grade ≥3 extrahematologic toxicities were limited to oral mucositis, febrile neutropenia and sepsis (Table **S1**)  Supplemental materials

Paper: PMC8410589
